Paper: PMC3597485
Gene lists read by software from the paper's tables and supplementary files (Rummagene). Names were converted to human gene symbols, whatever the organism studied; row order is not kept.

Column: pntd.0002107.s006.xls-Table_S5-Table_S5_-_Clathrin-Mediated_Endocytosis
Caption: genomic data on host factors in DENV and other flaviviral infection (Tables S3, S4, **S5**)  Cross-platform analysis of the clathrin-mediated endocytosis pathway. Members of the clathrin-mediated endocytosis pathway were interrogated for their appearance in an RNAi screen for Flaviviridae host factors [10], [11], [48], [49], [51] (Jamison and Garcia-Blanco, unpublished data), direct interaction with DENV gene products [47], [50] and differential regulation in a microarray study [12]–[29]. Differential regulation following infection with DENV1-16007 and/or DENV1-PDK13 was also interrogated for each member of these pathways with the Cuffdiff values from the current experiment recorded in each of the corresponding columns.(XLS)  Click here for additional data file
Genes (119): AAK1, ACTA1, ACTA2, ACTB, ACTC1, ACTG1, ACTG2, ACTR2, ACTR3, AMPH, AP1B1, AP1G2, AP2A1, AP2A2, AP2B1, AP2M1, AP2S1, ARF6, ARPC1A, ARPC1B, ARPC2, ARPC3, ARPC4, ARPC5, ARPC5L, ARRB1, ARRB2, ATM, CBL, CDC42, CLTA, CLTB, CLTC, CLTCL1, CSNK2A1, CSNK2A2, CSNK2B, CTTN, DAB2, DNM1, DNM1L, DNM2, DNM3, EEA1, EPHB2, EPN1, F2R, GAK, GRB2, HGS, HIP1, HIP1R, HSPA8, ITGA5, ITGB1, ITGB2, ITGB3, ITGB4, ITGB5, ITGB6, ITGB7, ITGB8, LAMP1, LDLR, LDLRAP1, MDM2, MET, MYO1E, MYO6, NUMB, OR1A1, PIK3C2A, PIK3C2B, PIK3C2G, PIK3C3, PIK3CA, PIK3CB, PIK3CD, PIK3CG, PIK3R1, PIK3R2, PIK3R3, PIK3R4, PIK3R5, PIK3R6, PIP5K1C, PPP3CA, PPP3CB, PPP3CC, PPP3R1, PPP3R2, RAB11A, RAB43, RAB4A, RAB4B, RAB5A, RAB5B, RAB5C, RAB7A, RAC1, SH3BP4, SH3GL2, SH3GL3, SH3GLB1, SH3GLB2, SH3KBP1, SNAP91, SNX9, SRC, STAM, STON2, SYNJ1, TFRC, TSG101, UBB, UBC, UBD, USP9X, WASL

Column: pntd.0002107.s002.xls-Table_S1-Unnamed_3
Caption: is, at least in part, exerting its influence on these pathways through alternative splicing (**Table S1**)  Ingenuity pathway analysis of the 33 skipped exon events found to be differentially regulated by qPCR. −log(p-value) reflects the statistical significance of the indicated observation while the ratio refers to the number of genes identified in the indicated pathway divided by the total number of genes belonging to that pathway.(XLS)  Click here for additional data file
Genes (12): ACTN1, ADGRE2, CASP8, DNAJC21, FLNA, GAA, GALE, NDUFS2, PGD, PRMT1, SULT1C2, VEGFA

Column: pntd.0002107.s010.xls-Table_S9-Table_S9_-_Regulation_of_Stress_Granules_and_P-bodies
Caption: factors in DENV and other flaviviral infection (Tables S3, S4, S5, S6, S7, S8, **S9**)  Cross-platform analysis of the regulation of stress granules and p-bodies pathway. Members of the regulation of stress granules and p-bodies pathway were interrogated for their appearance in an RNAi screen for Flaviviridae host factors [10], [11], [48], [49], [51] (Jamison and Garcia-Blanco, unpublished data), direct interaction with DENV gene products [47], [50] and differential regulation in a microarray study [12]–[29]. Differential regulation following infection with DENV1-16007 and/or DENV1-PDK13 was also interrogated for each member of these pathways with the Cuffdiff values from the current experiment recorded in each of the corresponding columns.(XLS)  Click here for additional data file
Genes (83): ACE, AGO1, AGO2, AKAP9, ATP2C1, ATXN2, CALR, CAPRIN1, CASC3, CIRBP, CNOT6, DDX3X, DDX6, DHX36, DISC1, DYNLL2, EDC3, EDC4, EIF1, EIF2A, EIF3A, EIF4A1, EIF4B, EIF4E, EIF4ENIF1, EIF4G1, EIF4G2, EIF4H, ELAVL1, EWSR1, FASTK, FMR1, FUBP1, FXR1, G3BP1, HNRNPA1, HNRNPK, HSP90AA1, HSPB1, IPO8, IPPK, KHDRBS1, KHSRP, LIN28A, LSM1, LSM14A, MEX3B, MOV10, MSI1, NCOA3, PABPC1, PATL1, PCBP1, PCBP2, PKP1, PKP3, POP7, PRKRA, PTK2, PUM2, RACK1, RC3H1, RPS6KA3, SAMD4A, SERBP1, SMN1, SMN2, STAU1, STAU2, SYNCRIP, TAF15, TDRD5, TIAL1, TNRC6A, TNRC6B, TRAF2, TSN, XRN1, YBX1, YBX3, ZBP1, ZFP36, ZFP36L1

Column: pntd.0002107.s011.xls-Table_S10-Table_S10_-_Splicing_Related_RNA_post-transcriptional_modification
Caption: in DENV and other flaviviral infection (Tables S3, S4, S5, S6, S7, S8, S9, **S10**)  Cross-platform analysis of the splicing related RNA post-transcriptional modification pathway. Members of the splicing related RNA post-transcriptional modification pathway were interrogated for their appearance in an RNAi screen for Flaviviridae host factors [10], [11], [48], [49], [51] (Jamison and Garcia-Blanco, unpublished data), direct interaction with DENV gene products [47], [50] and differential regulation in a microarray study [12]–[29]. Differential regulation following infection with DENV1-16007 and/or DENV1-PDK13 was also interrogated for each member of these pathways with the Cuffdiff values from the current experiment recorded in each of the corresponding columns.(XLS)  Click here for additional data file
Genes (138): AFF2, ARL6IP4, ATXN3, BCAS2, CDC40, CDC42, CDC5L, CDK12, CDK13, CELF1, CELF3, CELF4, CELF6, CLK1, CLK2, CLK3, CLK4, CLP1, CRNKL1, DBR1, DDX20, DDX39A, DDX39B, DDX47, DHX38, EFTUD2, EPB41, ESRP1, ESRP2, FASTK, FUS, GEMIN2, GEMIN5, GEMIN6, GEMIN7, HCFC1, HNRNPA1, HNRNPF, HNRNPH1, HNRNPH3, HNRNPM, IVNS1ABP, KHSRP, LSM1, LSM2, LSM6, LUC7L3, MBNL1, MBNL2, MBNL3, MECP2, MYOD1, NOVA1, NPM1, PHF5A, PIN1, PLRG1, PNN, POLR2A, POLR2B, POLR2C, POLR2D, POLR2E, POLR2F, POLR2G, POLR2H, POLR2I, POLR2J, POLR2J2, POLR2J3, POLR2K, POLR2L, PPAN, PPARGC1A, PPIG, PPIH, PRPF19, PRPF3, PRPF31, PTBP1, RBM15B, RBM17, RBM38, RBM5, RBMY1A1, RP9, RSRC1, SCAF11, SF3A1, SF3A2, SF3B1, SFPQ, SLU7, SMN1, SMN2, SMNDC1, SNRNP200, SNRNP70, SNRPC, SNRPD1, SNRPD2, SNRPF, SNRPN, SNW1, SOX6, SOX9, SPI1, SREK1, SRPK2, SRRM1, SRRM4, SRSF1, SRSF10, SRSF12, SRSF2, SRSF3, SRSF4, SRSF6, SRSF7, SRSF9, SRY, TARDBP, TCERG1, TRA2A, TRA2B, TRPT1, TSEN2, TSEN54, TXNL4A, U2AF2, USP39, WBP11, WDR83, WT1, XAB2, YTHDC1, ZNF638, ZRSR2

Column: pntd.0002107.s005.xls-Table_S4-Table_S4_-_Autophagy
Caption: available genomic data on host factors in DENV and other flaviviral infection (Tables S3, **S4**)  Cross-platform analysis of the autophagy pathway. Members of the autophagy pathway were interrogated for their appearance in an RNAi screen for Flaviviridae host factors [10], [11], [48], [49], [51] (Jamison and Garcia-Blanco, unpublished data), direct interaction with DENV gene products [47], [50] and differential regulation in a microarray study [12]–[29]. Differential regulation following infection with DENV1-16007 and/or DENV1-PDK13 was also interrogated for each member of these pathways with the Cuffdiff values from the current experiment recorded in each of the corresponding columns.(XLS)  Click here for additional data file
Genes (38): AKT1S1, AMBRA1, ATG10, ATG101, ATG12, ATG13, ATG14, ATG16L1, ATG2A, ATG2B, ATG3, ATG4A, ATG4B, ATG4C, ATG4D, ATG5, ATG7, ATG9A, ATG9B, BCL2, BECN1, DDIT3, GABARAP, LAMP1, MAP1LC3A, MTOR, PIK3C3, PIK3R4, RB1CC1, RPTOR, RUBCN, ULK1, ULK2, UVRAG, VMP1, WIPI1, WIPI2, ZFYVE1

Column: pntd.0002107.s009.xls-Table_S8-Table_S8_-_Oxidative_Phosphorylation
Caption: host factors in DENV and other flaviviral infection (Tables S3, S4, S5, S6, S7, **S8**)  Cross-platform analysis of the oxidative phosphorylation pathway. Members of the oxidative phosphorylation pathway were interrogated for their appearance in an RNAi screen for Flaviviridae host factors [10], [11], [48], [49], [51] (Jamison and Garcia-Blanco, unpublished data), direct interaction with DENV gene products [47], [50] and differential regulation in a microarray study [12]–[29]. Differential regulation following infection with DENV1-16007 and/or DENV1-PDK13 was also interrogated for each member of these pathways with the Cuffdiff values from the current experiment recorded in each of the corresponding columns.(XLS)  Click here for additional data file
Genes (132): ATP12A, ATP4A, ATP4B, ATP5F1A, ATP5F1B, ATP5F1C, ATP5F1D, ATP5F1E, ATP5MC1, ATP5MC2, ATP5MC3, ATP5ME, ATP5MF, ATP5MG, ATP5PB, ATP5PD, ATP5PF, ATP5PO, ATP6AP1, ATP6V0A1, ATP6V0A2, ATP6V0A4, ATP6V0B, ATP6V0C, ATP6V0D1, ATP6V0D2, ATP6V0E1, ATP6V0E2, ATP6V1A, ATP6V1B1, ATP6V1B2, ATP6V1C1, ATP6V1C2, ATP6V1D, ATP6V1E1, ATP6V1E2, ATP6V1F, ATP6V1G1, ATP6V1G2, ATP6V1G3, ATP6V1H, ATP7A, COX10, COX11, COX15, COX17, COX4I1, COX4I2, COX5A, COX5B, COX6A1, COX6A2, COX6B1, COX6B2, COX6C, COX7A1, COX7A2, COX7A2L, COX7B, COX7B2, COX7C, COX8A, COX8C, COXFA4, COXFA4L2, CYC1, MT-ATP6, MT-ATP8, MT-CO1, MT-CO2, MT-CO3, MT-CYB, MT-ND1, MT-ND2, MT-ND3, MT-ND4, MT-ND4L, MT-ND5, MT-ND6, NDUFA1, NDUFA10, NDUFA11, NDUFA12, NDUFA13, NDUFA2, NDUFA3, NDUFA5, NDUFA6, NDUFA7, NDUFA8, NDUFA9, NDUFAB1, NDUFB1, NDUFB10, NDUFB11, NDUFB2, NDUFB3, NDUFB4, NDUFB5, NDUFB6, NDUFB7, NDUFB8, NDUFB9, NDUFC1, NDUFC2, NDUFS1, NDUFS2, NDUFS3, NDUFS4, NDUFS5, NDUFS6, NDUFS7, NDUFS8, NDUFV1, NDUFV2, NDUFV3, PPA1, PPA2, SDHA, SDHB, SDHC, SDHD, TCIRG1, UQCR10, UQCR11, UQCRB, UQCRC1, UQCRC2, UQCRFS1, UQCRH, UQCRHL, UQCRQ

Column: pntd.0002107.s004.xls-Table_S3-Table_S3_-_Apoptosis
Caption: with other available genomic data on host factors in DENV and other flaviviral infection (**Tables S3**)  Cross-platform analysis of the apoptosis pathway. Members of the apoptosis pathway were interrogated for their appearance in an RNAi screen for Flaviviridae host factors [10], [11], [48], [49], [51] (Jamison and Garcia-Blanco, unpublished data), direct interaction with DENV gene products [47], [50] and differential regulation in a microarray study [12]–[29]. Differential regulation following infection with DENV1-16007 and/or DENV1-PDK13 was also interrogated for each member of these pathways with the Cuffdiff values from the current experiment recorded in each of the corresponding columns.(XLS)  Click here for additional data file
Genes (105): ACIN1, AIFM1, APAF1, BAD, BAK1, BAX, BCL2, BCL2A1, BCL2L1, BCL2L10, BCL2L11, BID, BIRC2, BIRC3, BIRC6, CAPN1, CAPN10, CAPN11, CAPN2, CAPN3, CAPN5, CAPN6, CAPN7, CAPN8, CAPN9, CAPNS1, CASP10, CASP12, CASP2, CASP3, CASP6, CASP7, CASP8, CASP9, CDK1, CFLAR, CHUK, CRADD, CYCS, DAXX, DFFA, DFFB, DIABLO, ENDOG, FADD, FAS, FASLG, GAS2, HRAS, IKBKB, IKBKE, IKBKG, KRAS, LMNA, MAP2K1, MAP2K2, MAP2K4, MAP2K7, MAP3K14, MAP3K5, MAP4K4, MAPK1, MAPK3, MAPK8, MCL1, MRAS, NAIP, NFKB1, NFKB2, NFKBIA, NFKBIB, NFKBIE, NRAS, PARP1, PLCG1, PLCG2, PRKCA, PRKCE, PRKCQ, RAF1, REL, RELA, RELB, RIPK1, ROCK1, RPS6KA1, RRAS, RRAS2, SPTAN1, TANK, TBK1, TNF, TNFRSF10A, TNFRSF10B, TNFRSF1A, TNFRSF1B, TNFRSF21, TNFRSF25, TNFSF10, TNFSF12, TNFSF15, TP53, TRADD, TRAF2, XIAP

Column: pntd.0002107.s014.xls-Table_S13-Table_S13_-_Virus_Recognition_and_IFN_Induction
Caption: and exon-included isoforms using specific primers complementary to the exons flanking each target exon (**Table S13**)  Cross-platform analysis of the virus recognition and interferon induction pathway. Members of the virus recognition and interferon induction pathway were interrogated for their appearance in an RNAi screen for Flaviviridae host factors [10], [11], [48], [49], [51] (Jamison and Garcia-Blanco, unpublished data), direct interaction with DENV gene products [47], [50] and differential regulation in a microarray study [12]–[29]. Differential regulation following infection with DENV1-16007 and/or DENV1-PDK13 was also interrogated for each member of these pathways with the Cuffdiff values from the current experiment recorded in each of the corresponding columns.(XLS)  Click here for additional data file
Genes (110): AKT1, APAF1, ATF2, BID, CASP10, CASP3, CASP8, CASP9, CCL4, CCL5, CD14, CHUK, CREBBP, CXCL10, CXCL11, CXCL8, CYCS, ECSIT, EIF2AK2, EIF2S1, ELK1, EP300, FADD, FCGR1A, FOS, IFIH1, IFNA1, IFNA10, IFNA13, IFNA14, IFNA16, IFNA17, IFNA2, IFNA21, IFNA4, IFNA5, IFNA6, IFNA7, IFNA8, IFNB1, IFNG, IKBKB, IKBKE, IKBKG, IRAK1, IRAK2, IRAK3, IRAK4, IRF1, IRF3, IRF7, JUN, LBP, LY96, MAP2K3, MAP2K4, MAP2K6, MAP3K1, MAP3K14, MAP3K7, MAP4K4, MAPK1, MAPK11, MAPK12, MAPK13, MAPK14, MAPK8, MAVS, MYD88, NFKB1, NFKB2, NFKBIA, NFKBIB, NFKBIE, OAS1, OAS2, OAS3, PPARA, REL, RELA, RELB, RIGI, RIPK1, RNASEL, STAT1, TAB1, TAB2, TANK, TBK1, TIRAP, TLR1, TLR10, TLR2, TLR3, TLR4, TLR5, TLR6, TLR7, TLR8, TLR9, TNF, TNFAIP3, TNFRSF1A, TOLLIP, TP53, TRAF2, TRAF3, TRAF5, TRAF6, TRIM25

Column: pntd.0002107.s003.xls-Table_S2-Unnamed_5
Caption: are themselves differentially expressed following infection by one or both of the DENV1 strains (**Table S2**)  Motif analysis of the RNA surrounding skipped exons. The 500 base areas surrounding the skipped exon described in Figure 4, as well as the exons themselves were interrogated for the presence of RNA regulatory motifs and elements. The predicted motif binding proteins were translated into HUGO nomenclature and checked for differential regulation following infection with DENV1-16007, DENV1-PDK13 or both.(XLS)  Click here for additional data file
Genes (15): HNRNPA1, HNRNPH2, NOVA1, RBMX, SNRPA1, SRSF1, SRSF10, SRSF2, SRSF3, SRSF5, SRSF6, SRSF7, TRA2A, TRA2B, YBX1

Column: pntd.0002107.s015.xls-Table_S14-Table_S14_-_Primers
Caption: Primers. The primer sequences used to validate the SE exon events are detailed here.(XLS)  Click here for additional data file
Genes (79): AAAS, ACLY, ACTN1, ADGRE2, ANXA11, ANXA5, ANXA6, APOA2, ARHGAP17, BABAM1, BIN1, C1orf52, CASP8, CCDC50, CD164, CLN3, CTSE, DNAJC21, DYNC1I2, EXO1, FBXO44, FLNA, GAA, GALE, GATB, GNL2, GPATCH4, GRIPAP1, HCFC1R1, HNRNPH1, IFTAP, IKBKE, INTS11, ITGB4, ITPRID2, LGMN, LRRC20, MAEA, MARVELD2, MED24, MEN1, MPV17L2, MTMR14, NCOA5, NDUFS2, NISCH, NQO2, NSFL1C, NUP58, ODF2, OS9, PAQR6, PELI1, PGD, PHKA2, POLD2, POLDIP3, PRMT1, RASGRP2, SAE1, SH3BP2, SIDT2, SLC50A1, SLMAP, SREK1, SSR2, STARD3NL, SULT1C2, TCOF1, TMBIM4, TMEM209, TMEM9, TPD52L1, UBQLN1, USE1, VAMP7, VEGFA, WDR36, YBX1

Column: pntd.0002107.s008.xls-Table_S7-Table_S7_-_Lipid_Metabolism
Caption: on host factors in DENV and other flaviviral infection (Tables S3, S4, S5, S6, **S7**)  Cross-platform analysis of the lipid metabolism pathway. Members of the lipid metabolism pathway were interrogated for their appearance in an RNAi screen for Flaviviridae host factors [10], [11], [48], [49], [51] (Jamison and Garcia-Blanco, unpublished data), direct interaction with DENV gene products [47], [50] and differential regulation in a microarray study [12]–[29]. Differential regulation following infection with DENV1-16007 and/or DENV1-PDK13 was also interrogated for each member of these pathways with the Cuffdiff values from the current experiment recorded in each of the corresponding columns.(XLS)  Click here for additional data file
Genes (187): AADAC, ACAA1, ACAA2, ACACA, ACACB, ACAD10, ACAD11, ACAD8, ACADL, ACADM, ACADS, ACADSB, ACADVL, ACAT1, ACAT2, ACOX1, ACOX2, ACOX3, ACSBG1, ACSBG2, ACSL1, ACSL3, ACSL4, ACSL5, ACSL6, ACSM4, ADH1A, ADH1B, ADH1C, ADH4, ADH5, ADH6, ADH7, ADHFE1, AGPAT1, AGPAT2, AGPAT3, AGPAT4, AGPAT5, AKR1A1, AKR1B1, AKR1B10, AKR1B15, AKR7A2, AKR7A3, ALDH1A1, ALDH1A2, ALDH1A3, ALDH1B1, ALDH2, ALDH3A1, ALDH3A2, ALDH4A1, ALDH7A1, ALDH9A1, AOAH, AUH, BTD, CEL, CLPS, COX10, CPT1A, CPT1B, CPT1C, CPT2, CYP19A1, CYP1A1, CYP1A2, CYP1B1, CYP27B1, CYP2A6, CYP2B6, CYP2C18, CYP2C19, CYP2C8, CYP2C9, CYP2D6, CYP2E1, CYP2F1, CYP2J2, CYP2S1, CYP3A4, CYP3A43, CYP3A5, CYP3A7, CYP4A11, CYP4A22, CYP4B1, CYP4F11, CYP4F12, CYP4F8, CYP4X1, CYP4Z1, CYP51A1, CYP7B1, DAGLA, DGAT1, DGAT2, DGKA, DGKB, DGKD, DGKE, DGKG, DGKH, DGKI, DGKK, DGKQ, DGKZ, DHCR7, DHRS2, DHRS4, DHRS9, EBP, ECH1, ECHS1, ECI1, ECI2, EHHADH, FASN, FDFT1, FDPS, FNTB, FUT4, FUT7, GBA3, GCDH, GGPS1, GK, GK2, GLA, GLB1, GLYCTK, GPAM, GPAT2, GPAT4, HADH, HADHA, HADHB, HMGCR, HSD17B10, HSD17B12, HSD17B4, HSD17B8, IDI1, IDI2, LCT, LDLR, LIPA, LIPC, LIPE, LIPF, LIPG, LPIN1, LPIN2, LPIN3, LPL, LSS, MCAT, MGLL, MOGAT1, MOGAT2, MVD, MVK, NAGA, NQO1, OLAH, OXSM, PECR, PLPP1, PLPP2, PLPP3, PMVK, PNLIP, PNLIPRP1, PNLIPRP2, PNPLA2, PNPLA3, RDH14, SDS, SLC27A1, SLC27A2, SLC27A3, SLC27A4, SLC27A5, SLC27A6, SQLE, VKORC1

Column: pntd.0002107.s007.xls-Table_S6-Table_S6_-_Interferon_Signaling
Caption: data on host factors in DENV and other flaviviral infection (Tables S3, S4, S5, **S6**)  Cross-platform analysis of the interferon signaling pathway. Members of the interferon signaling pathway were interrogated for their appearance in an RNAi screen for Flaviviridae host factors [10], [11], [48], [49], [51] (Jamison and Garcia-Blanco, unpublished data), direct interaction with DENV gene products [47], [50] and differential regulation in a microarray study [12]–[29]. Differential regulation following infection with DENV1-16007 and/or DENV1-PDK13 was also interrogated for each member of these pathways with the Cuffdiff values from the current experiment recorded in each of the corresponding columns.(XLS)  Click here for additional data file
Genes (129): AKT1, AKT2, AKT3, ATF1, ATF2, ATF3, ATF4, ATM, BAK1, BAX, BCL2, CCL4, CCL5, CCL8, CISH, CREB1, CREB3, CREB3L4, CREB5, CXCL10, CXCL11, CXCL8, ELF1, ELF2, ELF3, ELF4, ELF5, ELK1, ELK3, ESR1, ETS1, ETS2, H3-3A, H3-3B, H3-4, H3-5, HRAS, IER3, IFI35, IFI44, IFI6, IFIH1, IFIT1, IFIT2, IFIT3, IFIT5, IFITM1, IFNA1, IFNA21, IFNA5, IFNAR1, IFNAR2, IFNB1, IFNG, IRF1, IRF9, ISG15, JAK1, JAK2, JAK3, KRAS, MAP2K1, MAP2K2, MAPK1, MAPK3, MRAS, MTOR, MX1, MYC, MYCN, NFATC1, NFKB1, NFKB2, NRAS, OAS1, OAS2, OAS3, OASL, PIAS1, PIAS2, PIAS3, PIAS4, PIK3C2A, PIK3C2B, PIK3C2G, PIK3C3, PIK3CA, PIK3CB, PIK3CD, PIK3CG, PIK3R1, PIK3R2, PIK3R3, PIK3R4, PIK3R5, PIK3R6, PPARG, PSMB8, PTPN1, PTPN11, PTPN2, PTPN6, RAF1, REL, RELA, RELB, RPS6KA4, RPS6KA5, RRAS2, RSAD2, RTP4, SOCS1, SOCS2, SOCS3, SOCS4, SOCS5, SOCS6, SOCS7, SP110, STAT1, STAT2, STAT3, STAT4, STAT5A, STAT5B, STAT6, TNFAIP3, TNFSF10, TYK2

Column: pntd.0002107.s012.xls-Table_S11-Table_S11_-_Ubiquitination
Caption: DENV and other flaviviral infection (Tables S3, S4, S5, S6, S7, S8, S9, S10, **S11**)  Cross-platform analysis of the ubiquitination pathway. Members of the ubiquitination pathway were interrogated for their appearance in an RNAi screen for Flaviviridae host factors [10], [11], [48], [49], [51] (Jamison and Garcia-Blanco, unpublished data), direct interaction with DENV gene products [47], [50] and differential regulation in a microarray study [12]–[29]. Differential regulation following infection with DENV1-16007 and/or DENV1-PDK13 was also interrogated for each member of these pathways with the Cuffdiff values from the current experiment recorded in each of the corresponding columns.(XLS)  Click here for additional data file
Genes (243): AMFR, ANAPC1, ANAPC10, ANAPC11, ANAPC2, ANAPC4, ANAPC5, BAG1, BAP1, BIRC2, BIRC3, BRCA1, BTRC, CBL, CDC20, CDC23, CDC34, CUL1, CUL2, DNAJA1, DNAJB1, DNAJB11, DNAJB12, DNAJB13, DNAJB14, DNAJB2, DNAJB4, DNAJB5, DNAJB6, DNAJB7, DNAJB8, DNAJB9, DNAJC1, DNAJC10, DNAJC11, DNAJC12, DNAJC13, DNAJC14, DNAJC15, DNAJC16, DNAJC17, DNAJC18, DNAJC19, DNAJC2, DNAJC21, DNAJC22, DNAJC24, DNAJC25, DNAJC27, DNAJC28, DNAJC3, DNAJC30, DNAJC4, DNAJC5, DNAJC5B, DNAJC5G, DNAJC6, DNAJC7, DNAJC8, DNAJC9, DTX3L, ELOB, ELOC, FBXW7, FZR1, HERC5, HERC6, HSP90AA1, HSP90AB1, HSP90B1, HSPA12A, HSPA12B, HSPA13, HSPA14, HSPA1L, HSPA2, HSPA4, HSPA4L, HSPA5, HSPA6, HSPA8, HSPA9, HSPB1, HSPB2, HSPB3, HSPB6, HSPB7, HSPB8, HSPB9, HSPD1, HSPE1, HSPH1, IFT25, MDM2, MED20, NEDD4, NEDD4L, PAN2, PRKN, PSMA1, PSMA2, PSMA3, PSMA4, PSMA5, PSMA6, PSMA7, PSMB1, PSMB10, PSMB2, PSMB3, PSMB4, PSMB5, PSMB6, PSMB7, PSMB8, PSMB9, PSMC1, PSMC2, PSMC3, PSMC4, PSMC5, PSMC6, PSMD1, PSMD10, PSMD11, PSMD12, PSMD13, PSMD14, PSMD2, PSMD3, PSMD4, PSMD5, PSMD6, PSMD7, PSMD8, PSMD9, PSME1, PSME2, RBX1, RNF213, SKP1, SKP2, SMURF1, SMURF2, STUB1, SUGT1, TAP1, TAP2, TRAF6, TRIM69, UBA1, UBB, UBC, UBD, UBE2A, UBE2B, UBE2C, UBE2D1, UBE2D2, UBE2D3, UBE2D4, UBE2E1, UBE2E2, UBE2E3, UBE2F, UBE2G1, UBE2G2, UBE2H, UBE2I, UBE2J1, UBE2J2, UBE2L3, UBE2L6, UBE2M, UBE2N, UBE2Q1, UBE2R2, UBE2S, UBE2V1, UBE2V2, UBE3A, UBE3B, UBE3C, UBR1, UBR2, UCHL1, UCHL3, UCHL5, USO1, USP1, USP10, USP11, USP12, USP13, USP14, USP15, USP16, USP17L2, USP18, USP19, USP2, USP20, USP21, USP22, USP24, USP25, USP26, USP27X, USP28, USP29, USP3, USP30, USP31, USP32, USP33, USP34, USP35, USP36, USP37, USP38, USP39, USP4, USP40, USP42, USP43, USP44, USP45, USP46, USP47, USP48, USP49, USP5, USP50, USP51, USP53, USP54, USP6, USP7, USP8, USP9X, USP9Y, VHL, XIAP
